Paper: PMC7940409
Source: Rummagene, which extracts columns of genes from supplementary tables. Genes are given as human symbols even where the study used another organism, and not in the table's order.

Column: 41598_2021_84861_MOESM1_ESM.docx-0-
Caption: than in the PXB-cells medium or mixed medium except for PGP and CYP1A2 (Fig. **S2**)  Supplementary Information 1
Genes (19): ALB, CES1, CES2, CYP1A1, CYP1A2, CYP2A6, CYP2C19, CYP2C8, CYP2C9, CYP3A4, CYP3A5, PGP, SULT1A1, SULT1A3, TJP1, UGT1A1, UGT1A10, UGT1A8, UGT2B10
